Gene lists read by software from the paper's tables and supplementary files (Rummagene). Names were converted to human gene symbols, whatever the organism studied; row order is not kept.

Genes (19): CALR, CRELD2, DNAJB11, HERPUD1, HSD17B7, HSPA5, HYOU1, MANF, MIS12, PDIA4, PDIA6, PLEKHA6, SEL1L, SELENOK, SLC39A14, SLFN11, STARD4, TMEM50B, UGDH
Column: pnas.2012209118.sd02.xlsx-Proteomics_Data_147_and_CpA7-Unnamed_43; pnas.2012209118.sd01.xlsx-UPRsorted-Unnamed_46

Genes (17): DERL2, DNAJB9, DNAJC10, EDEM2, FICD, HSPA13, LMAN1, MBNL2, OSTC, PDIA5, PLPP5, SRP19, SRPRB, SSR1, SSR3, STT3A, UFM1
Column: pnas.2012209118.sd01.xlsx-UPRsorted-Unnamed_47

Genes (19): ABCF2, ASNS, ATF3, ATF4, ATF6, CARS1, CBX4, CEBPB, DDIT3, DDIT4, GADD45A, LMO4, MTHFR, PON2, PPP1R15A, SLC1A4, TRIB3, WARS1, YARS1
Column: pnas.2012209118.sd01.xlsx-UPRsorted-Unnamed_48

Genes (15): BAG3, CRYAB, DNAJB1, DNAJB4, GADD45B, HBA2, HSP90AA1, HSPA1A, HSPA1B, HSPA4L, HSPB1, HSPH1, IER5, RGS2, SERPINH1
Column: pnas.2012209118.sd01.xlsx-UPRsorted-Unnamed_49

Genes (553): A2M, AARS1, ABCD3, ABCE1, ABHD12, ACACA, ACADVL, ACLY, ACO2, ACSL3, ACTB, ACTN4, ACTR1A, ADAR, ADD1, ADSS2, AFP, AHCTF1, AHCY, AHNAK, AHSA1, AHSG, AKR1C1, ALB, ALDH18A1, ALDH1A1, ALDH2, ALDH3A2, ALDH9A1, ALDOA, ALDOC, ALG1, ALOX12B, AMPD2, ANLN, ANXA1, ANXA2, ANXA4, ANXA5, APEX1, ARFGAP3, ARG1, ARHGAP5, ARID3A, ARPC4, ARSL, ATAD3A, ATP13A1, ATP1A1, ATP2A2, ATP2B1, ATP5F1A, ATP6V1A, ATP6V1G1, ATXN2L, AUP1, AZGP1, BAIAP2L1, BCAM, BCAP31, BCLAF1, C3, CALD1, CALML3, CALML5, CALR, CAND1, CANX, CAP1, CAPRIN1, CAPZB, CASP14, CAST, CAT, CCS, CCT2, CCT3, CCT4, CCT5, CCT6A, CCT7, CCT8, CDC37, CDK1, CDSN, CFL1, CHCHD3, CKAP4, CKB, CLIC1, CLTA, CLTC, CLU, CNBP, CNOT12, COPA, COPB1, COPB2, COPG1, CPA4, CPNE1, CPSF6, CS, CSDE1, CSTA, CTNND1, CTPS1, CTSD, CTTN, CYP51A1, DARS1, DBN1, DCD, DCTN2, DDB1, DDOST, DDRGK1, DDX17, DDX3X, DDX5, DHCR24, DHCR7, DHRS7, DHX15, DHX9, DIAPH1, DLD, DMKN, DNAJB1, DNAJB11, DNM1L, DPP3, DPYSL2, DSC1, DSC2, DSC3, DSG1, DSP, DYNC1H1, DYNC1I2, ECM1, EDC4, EEF1A1, EEF1G, EEF2, EIF2S1, EIF3A, EIF3B, EIF3G, EIF3L, EIF4A1, EIF4G1, EML4, ENAH, ENO1, EPB41L2, EPHX1, ERLIN1, ERMP1, ERP29, ESYT1, EZR, FABP5, FAF2, FAM120A, FARSB, FASN, FGA, FGB, FH, FKBP8, FLG, FLG2, FLNA, FLNB, FLNC, FUBP3, FXR1, GAK, GANAB, GAPDH, GDI2, GEMIN5, GFPT1, GGCT, GGH, GLUD1, GM2A, GNB1, GOLGA2, GOPC, GOT1, GOT2, GPD2, GRHPR, GRIPAP1, GSDMA, GSN, GSPT1, GSR, GSTO1, GSTP1, H2BC13, H2BC21, HADHA, HAL, HDLBP, HLA-DRB1, HLA-DRB5, HM13, HMGCS1, HNRNPA1, HNRNPA2B1, HNRNPA3, HNRNPAB, HNRNPF, HNRNPH1, HNRNPK, HNRNPM, HNRNPU, HRNR, HSD17B11, HSD17B12, HSD17B4, HSP90AA1, HSP90AB1, HSP90B1, HSPA2, HSPA4, HSPA5, HSPA8, HSPA9, HSPB1, HSPD1, HSPH1, HUWE1, HYOU1, IDE, IDH1, IDH2, IGF2BP1, IGF2BP3, IMMT, IMPDH2, IPO5, ITIH2, JUP, KARS1, KHSRP, KIF2A, KIF5B, KPRP, KRT1, KRT10, KRT12, KRT13, KRT14, KRT16, KRT17, KRT18, KRT2, KRT23, KRT3, KRT4, KRT5, KRT6A, KRT6B, KRT71, KRT77, KRT78, KRT8, KRT80, KRT84, KRT9, KTN1, LASP1, LCP1, LDHA, LEMD3, LIN28B, LMF2, LMNA, LMNB1, LMNB2, LRPPRC, LRRFIP1, LSS, LTF, LUC7L2, LYZ, MAGEB2, MAN1A1, MAP4, MAPK1, MARCKS, MAT2A, MATR3, MCM4, MCM6, MCM7, MDH2, ME1, MIA3, MPO, MSN, MTA2, MTTP, MVD, MYBBP1A, MYH9, NAA15, NARS1, NCAPD2, NCAPG, NES, NHERF1, NRBP1, NUCLEOLIN, NUDC, NUFIP2, NUP153, NUP155, NUP214, NUP50, NUP98, OGFR, OSBP, P4HB, PA2G4, PABPC1, PABPC4, PAICS, PARP1, PC, PCBP1, PCBP2, PCM1, PCYT2, PDCD6IP, PDIA3, PDIA4, PDIA5, PDIA6, PDLIM7, PEG10, PEPD, PFAS, PFKL, PGD, PGK1, PGM1, PGM3, PGP, PGRMC1, PHB1, PHB2, PHGDH, PIGR, PKM, PKP1, PLBD1, PLEC, PLIN2, PLIN3, POF1B, PPIA, PPP2CB, PPP6R2, PRDX1, PRDX2, PRDX4, PRDX6, PRKAR1A, PRKCSH, PRKDC, PRMT1, PRPF19, PRRC2A, PRRC2C, PRXL2A, PSAT1, PSMA1, PSMA3, PSMA4, PSMA6, PSMA7, PSMB1, PSMB6, PSMB7, PSMC6, PSMD12, PSME2, PTBP1, PTBP3, PTGES3, PTPN11, PTPN23, RAB14, RAB1A, RAB1B, RABEP1, RABL6, RANBP2, RAP1B, RARS1, RBM4B, RDX, RPL13, RPL13A, RPL15, RPL17, RPL18, RPL19, RPL24, RPL26, RPL27, RPL28, RPL3, RPL31, RPL32, RPL36, RPL4, RPL5, RPL6, RPL8, RPL9, RPN1, RPN2, RPS13, RPS16, RPS2, RPS25, RPS3, RPS3A, RPS4X, RPS6, RPS6KA3, RPS8, RPS9, RRBP1, RRS1, RTN4, S100A11, S100A14, SACM1L, SAFB, SCFD1, SDHB, SEC13, SEC16A, SEC24D, SEC31A, SEC61A1, SEC63, SEMG1, SEPTIN7, SEPTIN9, SERINC1, SERPINA1, SERPINA3, SERPINB1, SERPINB12, SERPINB3, SERPINB4, SF3B3, SFN, SFPQ, SH3GL1, SHMT2, SLC25A6, SND1, SNRNP70, SNX1, SOAT1, SORD, SPCS2, SPTAN1, SPTBN1, SQLE, SRRM2, SRSF3, STIP1, STT3A, STT3B, SYNCRIP, TACC1, TALDO1, TARS1, TCP1, TES, TF, TFAM, TFG, TFRC, TGM1, TGM3, TIA1, TIMM50, TKT, TLN1, TMEM245, TMEM41A, TMPO, TMX1, TMX2, TMX4, TOMM20, TPI1, TPM2, TPM3, TPM4, TRIM28, TUBA1A, TUBA1C, TUBB, TUBB4B, TUFM, TXLNG, TXN, TXNDC11, TXNDC5, TXNL1, UBA1, UBA2, UBA52, UBE2NL, UBE2O, UBXN4, UPF1, USO1, USP5, VASP, VCL, VCP, VDAC1, VDAC2, VDAC3, VIL1, VIM, WDR1, WFS1, XPO7, XRCC5, XRCC6, YBX1, YWHAB, YWHAE, YWHAG, YWHAH, YWHAQ, YWHAZ, ZC3H15, ZMPSTE24
Column: pnas.2012209118.sd03.xlsx-Proteomics_data_for_target_ID-Unnamed_1

Paper: PMC7826409
